Paper: PMC10196704
Source: Rummagene, which extracts columns of genes from supplementary tables. Genes are given as human symbols even where the study used another organism, and not in the table's order.

Column: mmc6.xlsx-Sheet1-Supplemental_Table_S6_Sequence_information_of_reference_and_primer_for_targeted_deep_sequencing
Caption: Amplified sequences and primers were used for targeted deep sequencing and are listed in **Table S7**  Table S7. Information for deep sequencing
Genes (11): KMT2C GPM6A CDK8 SLC1A2 TET3 ADARB2 JARID2 SHANK2 SULT4A1 VSNL1 KCNQ3

Column: mmc4.xlsx-Sheet1-Supplemental_Table_S5_Biased_ratio_of_detected_genes_using_aborted_crab-eating_monkeys
Caption: then calculated the gene bias ratio by averaging the SNP bias ratios (Figure S2A; **Table S5**)  Table S5. Biased ratio of detected genes
Genes (14): GPM6A SULT4A1 NRXN3 KMT2C JARID2 NLGN1 SHANK2 VSNL1 CDK8 MED13L ADARB2 TET3 KCNQ3 SLC1A2

Column: mmc3.xlsx-my_gSet3_biased_ratio_infor-GeneName
Caption: as ASE genes associated with various diseases such as KCNK9 and SGCE (Figure 2D; **Table S3**)  Table S3. Summary of ASE genes
Genes (431): AIG1 CD151 SH3BP1 ABLIM1 KLHL18 RPL8 SHTN1 ANXA1 ACE PPL KLRD1 TMEM87A BIN3 ATP13A5 TMEM67 ITPK1 RALYL NHLRC4 ZDBF2 VSNL1 SYT1 DIP2B MSI2 CAPN15 SLFN11 NAP1L5 CYP2D6 CCDC57 DPP6 FUT8 STX18 TUBB4A PLD4 LPAR6 RITA1 INTU UBE3A NCSTN CNTN1 WFS1 GJA1 NUDT4 ROBO2 CCN3 CTTN CATSPER2 RPS17 FKBP10 KATNBL1 ERMARD CR1 IQCE NRXN3 ADGRE5 CDH3 ICE1 STXBP1 EEF1A1 NSG2 PCDH9 TFPI2 RBFOX1 TACC2 CTNND2 PCNT CCDC82 CDK8 MND1 MTSS1 PHF1 RBFOX3 BTF3 MMP16 CELSR2 GRB10 GNAO1 RGL2 PFDN6 NUCB1 COBL PLSCR3 TMEM200A SLC51A EIF4A2 WDR45B KCNJ6 DAAM1 DACH1 PLCB1 MINK1 LSAMP ZNF736 PPBP RHOC GPX4 GRID2 RWDD2B MFSD12 NLRP1 RAB33A PRR12 ANXA5 GZMA TREH MCF2L MEST ZNF638 TNFRSF10D LCP1 PEX10 DRC5 CAPN1 KLHDC8A MAML3 SAFB C1RL BANK1 GAPDH CSNK1G2 A2M ATP8A2 ZFPM2 GGACT NEU4 PPDPF NID1 EPHB1 ASH2L HERC3 FLOT2 ABCD4 MICB SACK1H WRN ST6GALNAC5 MIA3 HERC2 YIF1B GABRB3 DBT COQ8B WASHC4 KCND2 ZNF704 SNU13 RPS9 IGFBP3 MED31 LTBP2 CYTH2 ACSF3 GNAS CUL4A AUH APLP1 ZNF462 CTNNA2 SH3BP4 EEF1A2 PRSS55 RPL32 DNAJB4 MYO1G GPATCH8 GIGYF2 TSC22D1 SH3GL2 KCNMA1 TCF4 MSRA CCAR2 AUTS2 VPS28 IFI16 TUBB2B BCR ANK3 ROBO1 ATRN DIP2C FOCAD PTH2R RUBCNL ZNF91 PADI2 PCYT1A KCNJ3 GPX1 DPYSL3 NCAPH2 IGFBP5 KCNQ3 ADGRB3 RNASE4 NCAM1 JARID2 MYO19 NTM TMEM25 SIGLEC5 KCNK9 AP2A1 AHNAK KCTD16 PDGFRA PRSS23 PIK3R1 FRMD4A TET3 AVL9 AP5Z1 ANKRD44 RUFY1 SGSM1 EEIG1 FAM219A CNTNAP2 MAP4K3 RHOA CACNA1A SPTBN1 CYB5D1 GRIN1 CTSD XKR6 CLMB APP DENND6A TENM2 BDP1 NEDD4L FAHD2A FAR2 PTK7 NOP14 ADAM23 LAIR1 TNS1 UBA52 COX4I1 KCNQ1 RGS9 IFT140 ACOT7 PHLDA2 CCDC146 TXNRD1 SH3TC1 NINL METTL9 MYH9 GLS PDE4DIP PHYH CRACD LILRA6 AARS1 FLOT1 SLC66A2 DPP10 TNK2 CD46 DBR1 LARP4 GPM6A NECTIN3 CEBPZ KIRREL3 FGL2 ABCA4 DENND6B PEG3 DNMT3A PLAAT1 NHLRC2 UBC CADM2 RUVBL1 TTC3 TAGLN PTGS1 LCLAT1 SULT4A1 KCNN4 DPP7 PRAM1 NAV2 C1orf198 H2BC14 NELL2 PDPK1 SNN FAT1 SCRN1 FBRS LGALS3BP KMT2C TTYH1 SMPD3 AXL COL6A3 ARHGEF7 PRELP CASP12 SLC1A2 RPL35 COL6A2 SLC12A9 UQCC1 MRPL41 ARMH4 FCGBP ZNF324 PCCA KIDINS220 NAPA ZNF605 TMEM151B NKAIN2 MSANTD3-TMEFF1 AK2 IGF2R PLCL2 LILRA2 HPS4 NRXN1 HM13 ZNF506 SULT1A3 APLP2 PGBD5 PIP4K2A UBXN2B NSD2 TBC1D23 NAA38 GRIK3 KCTD5 NCAM2 ADGRF3 RASGRP1 PTPRA ABAT KANSL1 CRMP1 AKT3 MAGEL2 RPS6KA2 CELF2 HLA-DQA1 CHST6 CLIP2 CD44 TMEM132E NLGN1 SIGLEC10 BLCAP INPP5F LRCH3 ATP1A3 TRAPPC9 SLC16A3 ENO4 SLC60A1 GAK DDHD1 CCDC127 BRINP1 ITGB2 PLCH2 BIN1 CD9 NSG1 GRM4 KCNIP4 URI1 RB1 GGA2 LDLRAD4 BAIAP2 LRRC75A SUN2 TANC2 AGAP3 SNURF OAT MLLT3 NPEPPS SYK CAND2 SGCE PHF21A SLC67A1 APBA2 SERPINE1 MEF2A PRMT2 ST6GAL1 TRPV1 ACTG1 TUBB4B APBA1 DCN KIF21B ZNF541 COG6 TRIOBP NFIA HID1 SH3BP5L NKAIN3 RGS12 DUSP23 SHANK2 SP140 ABCA3 PEG10 CBX1 MED13L CHRNA7 RNPEPL1 TLR4 DLG2 XKR4 NALF1 SYBU ZNF804A RPL15 ADARB2 VMO1 NNAT
